Source: Rummagene, which extracts columns of genes from supplementary tables. Genes are given as human symbols even where the study used another organism, and not in the table's order.

Genes (1798): ABCA3, ABCC1, ABCC3, ABCE1, ABCF3, ABHD17B, ABHD2, ABHD3, ABHD4, ABI1, ACAA1, ACACA, ACAD10, ACAP2, ACIN1, ACLY, ACOT2, ACOX3, ACR, ACSL1, ACSL4, ACSL5, ACTB, ACTN1, ACTN4, ACTR2, ACTR3, ADAR, ADARB2, ADCY7, ADGRL2, ADIPOR2, ADK, ADNP, ADPRS, ADSS2, AGPS, AGT, AHCTF1, AHNAK, AHR, AHSA1, AHSG, AIFM2, AK4, AKAP1, AKAP12, AKAP13, AKR1C3, AKTIP, ALDH1A3, ALDH1L1, ALDH7A1, ALDOA, ALG12, ALG8, AMBP, AMFR, AMOTL1, AMOTL2, AMZ2, ANAPC16, ANK2, ANKHD1, ANKLE2, ANKRD12, ANKRD17, ANKRD22, ANKRD40, ANKRD52, ANLN, ANO1, ANO6, ANP32D, ANXA1, ANXA11, ANXA2, ANXA4, ANXA5, ANXA7, AP1M2, AP2B1, AP2M1, AP2S1, AP3B1, AP3D1, AP3M2, AP3S2, AP5M1, AP5Z1, APEX1, APH1A, APMAP, APOA1, APOA2, APOA4, APOC3, APOD, APOH, APOL1, APPBP2, APPL1, APPL2, AQP3, AQR, AR, AREG, ARF4, ARFGEF2, ARHGAP1, ARHGAP18, ARHGAP24, ARHGAP35, ARHGAP45, ARHGAP5, ARHGEF28, ARHGEF35, ARID2, ARIH1, ARL16, ARL4A, ARPC2, ARPC5, ARVCF, ASAP1, ASCC1, ASCC3, ASH1L, ASNS, ASPHD1, ASPM, ATAD2, ATF6, ATG5, ATP1B1, ATP2C1, ATP5F1A, ATP5MC2, ATP6AP1, ATP6AP2, ATP6V0A1, ATP6V0C, ATP6V0D1, ATP6V1A, ATP6V1F, ATP9B, ATPAF1, ATR, ATRN, ATXN10, ATXN2, ATXN2L, AXL, AZI2, B2M, B3GALT4, B3GNT2, B3GNT3, BACC1, BAG4, BAG6, BAIAP2, BAIAP2L1, BAK1, BAP1, BARD1, BAZ1B, BAZ2A, BBS1, BBS4, BBS9, BCAR3, BCAS2, BCAS3, BCAT2, BHLHA15, BICD2, BIN3, BIRC6, BLTP1, BLTP2, BMS1, BNIP3, BOLA2, BPTF, BRD4, BRIX1, BROX, BRWD1, BRWD3, BSCL2, BTBD10, BTBD9, BTG1, BUB1, BUB1B, BUB3, BZW2, C12orf57, C1R, C1orf116, C2CD4A, C3, C6orf132, CAB39L, CACYBP, CALCOCO2, CALR, CAMSAP2, CAMTA2, CAND1, CAPN1, CAPN15, CAPNS1, CAPRIN1, CAPZB, CARMIL1, CASK, CAT, CBLL1, CBR1, CBX3, CBX5, CBX6, CCDC120, CCDC14, CCDC180, CCDC59, CCDC86, CCDC92, CCHCR1, CCN2, CCNB1, CCND1, CCND3, CCNE1, CCNE2, CCNJL, CCT5, CCT6A, CD2AP, CD44, CD46, CDC25B, CDC50A, CDC6, CDC73, CDCA7L, CDH1, CDH13, CDIN1, CDK1, CDK13, CDK4, CDK5RAP1, CDK5RAP3, CDK6, CDKL3, CDON, CDT1, CDX2, CELF1, CENPF, CENPN, CEP15, CEP350, CEP44, CEP63, CEP89, CEP95, CEPT1, CERK, CFAP20, CFB, CFLAR, CFTR, CHCHD6, CHD3, CHMP2A, CHORDC1, CHST9, CIAO2B, CIITA, CIRBP, CIZ1, CKAP5, CKS2, CLASP1, CLIC4, CLIP1, CLIP4, CLK3, CLPB, CLPTM1, CLTC, CMIP, CNDP2, CNOT1, COG2, COG4, COG7, COG8, COL19A1, COMMD1, COMMD8, COPA, COPB1, COPB2, COPG1, COPS2, COPS4, COQ5, CORO1C, COX5A, COX7C, COXFA4, CPN2, CPNE8, CPSF1, CPSF3, CPSF7, CPT1A, CPVL, CREB3L2, CRKL, CSDE1, CSE1L, CSF1R, CSN3, CSNK2A1, CSNK2A2, CSTF1, CSTF3, CTDSPL, CTDSPL2, CTNNA1, CTNNB1, CTNND1, CTSD, CTSH, CTSZ, CUBN, CUL3, CUL4A, CUL4B, CUL7, CUTA, CWC22, CWC27, CXCL1, CXCL5, CYBA, CYP24A1, CYP4F2, CYP51A1, CYREN, DAG1, DAP3, DAPK1, DBN1, DCAF1, DCAF13, DCAF7, DCD, DCDC2, DCK, DCTN1, DCTN5, DCTN6, DDB1, DDOST, DDX1, DDX10, DDX24, DDX39B, DDX3X, DDX43, DDX47, DDX49, DDX5, DDX50, DDX52, DDX54, DDX56, DDX6, DEDD2, DENND3, DENND4A, DESI1, DGCR8, DHCR24, DHPS, DHRS3, DHX16, DHX29, DHX32, DHX8, DHX9, DIAPH1, DIMT1, DLG3, DNAH12, DNAJB2, DNAJB6, DNAJB9, DNAJC10, DNAJC13, DNAJC16, DNAJC7, DNM2, DNMT1, DNTTIP1, DOCK1, DOCK5, DPM1, DPM3, DPP3, DPY19L1, DPYD, DPYSL2, DPYSL3, DRAP1, DSG2, DST, DTD1, DUSP1, DUSP14, DUSP5, DUSP6, DVL2, DYNC1H1, DYRK1A, DYRK2, DYSF, EBPL, ECE1, ECH1, ECHDC1, ECPAS, ECT2, EDN1, EEF1A1, EEF1AKMT2, EEF2, EFNA5, EFR3A, EFTUD2, EHD1, EHD2, EHD4, EHF, EHMT1, EHMT2, EIF1AY, EIF1B, EIF2A, EIF2AK1, EIF2AK2, EIF2B4, EIF2B5, EIF2S1, EIF3CL, EIF3E, EIF3H, EIF3I, EIF3L, EIF3M, EIF4A1, EIF4A3, EIF4B, EIF4G1, EIF5A, EIPR1, ELAC2, ELF3, ELOB, ELOC, ELOVL1, ELOVL5, ELOVL7, ELP1, ELP4, EMC1, ENC1, ENO1, ENO2, ENTPD4, ENY2, EP300, EPC1, EPCAM, EPHA2, EPPK1, EPS15, EPS8, EPS8L1, EPS8L2, ERAP2, ERBB2, ERBB3, ERBIN, ERCC6, ERH, ERI1, ERICH1, ESRP2, ESYT2, ETNK1, EXOC4, EXOC6B, EXOC7, EXOSC10, EXOSC2, EXT2, EZR, FA2H, FAF2, FAIM, FAM120A, FAM135A, FAM168B, FAM174C, FAM228A, FAM3C, FANCD2, FANCI, FAR1, FAR2, FARSA, FASN, FASTKD1, FAU, FBL, FBXL3, FBXL4, FBXO11, FBXO3, FBXO32, FBXW11, FCGR3A, FCHO2, FDFT1, FDPS, FDX2, FEM1B, FGA, FGB, FGD6, FKBP4, FKBP9, FLG2, FLII, FLNA, FLNB, FN3K, FNBP1, FOXC1, FOXK1, FOXO3, FRAS1, FREM2, FRG1, FRMD6, FRMD8, FTSJ1, FUBP3, FYB1, FYN, FYTTD1, FZD2, G3BP2, GAB2, GABARAP, GABRP, GALK2, GALNT2, GALNT3, GALNT6, GAMT, GAN, GAPDH, GAPVD1, GART, GATD1, GBP3, GBP4, GCA, GCH1, GCN1, GDE1, GEMIN4, GEMIN5, GEN1, GET3, GFPT1, GHITM, GINM1, GIPC1, GLYR1, GMDS, GMPPA, GMPR2, GMPS, GNA11, GNAI2, GNAI3, GNAS, GNL1, GNL2, GNL3L, GOLGA2, GOLGA3, GOLGA7, GON4L, GORASP2, GPAT4, GPC4, GPR39, GPRC5A, GPS1, GPX8, GRB2, GRB7, GRHL2, GRHPR, GRIPAP1, GSDMD, GSKIP, GSN, GTF2I, GTF2IRD1, GTPBP4, GUCY1B1, GULP1, H2AC14, H2AC20, H2AC4, H2AJ, H2AZ1, H2AZ2, H2BC12, H2BC17, H2BC5, H3-4, H3C1, H4C1, HACD3, HADH, HAGHL, HAUS1, HBS1L, HDAC1, HDAC2, HDAC6, HDAC8, HDLBP, HECTD1, HELB, HELLS, HELZ2, HERC6, HERPUD1, HES1, HGD, HHAT, HIF1A, HIGD2A, HIP1R, HIPK4, HK1, HLA-A, HLA-B, HLA-C, HLA-DRA, HLA-DRB1, HLA-E, HLA-F, HLTF, HM13, HMCES, HMGB1, HMGCR, HNRNPA0, HNRNPA1, HNRNPA2B1, HNRNPA3, HNRNPC, HNRNPCL2, HNRNPD, HNRNPDL, HNRNPF, HNRNPH1, HNRNPK, HNRNPL, HNRNPLL, HNRNPM, HNRNPUL1, HOXD8, HP, HP1BP3, HPS3, HS2ST1, HSBP1, HSD17B10, HSD17B4, HSD3B7, HSP90AA1, HSP90AB1, HSP90B1, HSPA14, HSPA1A, HSPA5, HSPA8, HSPB1, HSPBP1, HSPD1, HSPG2, HSPH1, HUWE1, HYCC2, ICAM1, ICE2, ID1, IDH3A, IDH3G, IFI16, IFI27, IFI35, IFIH1, IFIT1, IFIT3, IFT122, IFT38, IGF2BP3, IL32, IL6ST, ILK, ILKAP, IMMT, INCENP, INF2, ING5, INPP5B, INTS1, INTS14, INTS4, INTS8, IPMK, IPO4, IPO7, IPO9, IQGAP1, IQSEC1, IREB2, IRF1, IRF2BP1, IRF3, IRF9, ISG20, ITFG1, ITGA2, ITGA3, ITGA6, ITGAV, ITGB1, ITGB3BP, ITGB4, ITIH4, ITM2C, ITPK1, ITPKC, ITPR3, IVNS1ABP, JAK1, JMJD8, JUP, KANK2, KAT2A, KBTBD6, KCNJ15, KCTD3, KDELR2, KDELR3, KDM1A, KDM2A, KDM5B, KDM5C, KEL, KHDC4, KHSRP, KIAA0319L, KIF18A, KIF1A, KIF1C, KIF20A, KIF23, KIF2A, KIF2C, KIF3B, KIFBP, KLHL11, KLHL12, KLHL23, KLHL24, KLHL26, KLHL27, KLHL36, KLHL5, KLHL7, KMT2A, KMT5A, KMT5B, KNG1, KNTC1, KPNA1, KPNA4, KPNA6, KPNB1, KRT10, KRT18, KRT19, KRT23, KRT7, KRT8, KRT9, L3MBTL3, LACTB2, LAD1, LAGE3, LAMA3, LAMA5, LAMB2, LAMB3, LAMC1, LAMC2, LAMTOR2, LANCL1, LASP1, LATS1, LCN2, LCP1, LDHA, LEMD2, LGALS4, LGMN, LIG1, LIPH, LITAF, LMAN1, LMAN2, LMBRD2, LMNA, LMNB1, LMTK2, LPCAT2, LRG1, LRIG3, LRP1, LRRC20, LRRC41, LRRC42, LRWD1, LSG1, LSM1, LSM14A, LSM3, LSM7, LSR, LTAP1, LTBR, LUM, MACC1, MACF1, MAD2L2, MAF1, MAFK, MAGED2, MAGEF1, MAGT1, MAN1C1, MAN2A1, MAP2, MAP3K11, MAP3K5, MAP4, MAPK13, MAPK3, MAPK6, MAPK9, MAPKAP1, MAPKAPK2, MAT2A, MAT2B, MATR3, MBOAT7, MBP, MCCC2, MCL1, MCM2, MCM3, MCM4, MCM6, MCM7, MDH2, MDN1, MED12, MED19, MED20, MED24, MET, METAP1, METTL13, MFSD12, MGAM2, MGAT4B, MGRN1, MGST1, MGST3, MID1, MID1IP1, MIDN, MIER1, MIOS, MISP, MITD1, MLEC, MLH1, MLKL, MLX, MMP7, MMS22L, MOAP1, MOB1B, MOCOS, MON2, MORF4L1, MORF4L2, MPC1, MPHOSPH8, MRGBP, MROH6, MRPL11, MRPL18, MRPL2, MRPL37, MRPL45, MRPL54, MRPS17, MRPS30, MSH2, MSH6, MSN, MST1R, MT-CO2, MT-ND3, MTA2, MTAP, MTCH1, MTCH2, MTFP1, MTFR1, MTHFD2, MTMR6, MTR, MTREX, MTUS1, MTX1, MUC5AC, MUC6, MX1, MXD1, MYADM, MYC, MYD88, MYEF2, MYH9, MYL6, MYLK, MYO10, MYO18A, MYO1B, MYO1C, MYO1D, MYO1E, MYO1G, MYO3B, MYO9A, MYOF, MZT2B, NAA15, NAA38, NACC2, NAPA, NASP, NAV2, NBEAL2, NBPF19, NCAPD2, NCAPD3, NCAPH2, NCBP2, NCEH1, NCK1, NCOA7, NCOR1, NCOR2, NCSTN, NDC1, NDFIP1, NDUFA11, NDUFB10, NDUFB5, NDUFC2, NDUFS1, NDUFS5, NEDD8, NEDD9, NEFL, NEMF, NET1, NEU1, NF1, NFATC2, NFE2L1, NFE2L2, NFE2L3, NFIX, NHP2, NHSL3, NIBAN1, NICOL1, NIPSNAP1, NKRF, NLN, NLRP2, NMUR2, NNMT, NOB1, NOC4L, NOL6, NOL8, NOMO3, NONO, NOP10, NOP16, NOP2, NOP9, NPAS2, NPC1L1, NPHP4, NPM1, NPTN, NSL1, NT5C2, NTHL1, NUCLEOLIN, NUDT12, NUFIP2, NUMA1, NUP107, NUP155, NUP160, NUP210, NUP35, NUP43, NUP54, NUP58, NUP98, NUS1, NUSAP1, OAS1, OAZ1, OAZ2, OBSL1, OCLN, ODAM, OFD1, OGA, OGFR, OGT, OPA1, OR8D2, ORM1, ORM2, ORMDL2, OS9, OSBPL2, OSGIN2, OSTM1, P3H4, PA2G4, PACSIN2, PADI1, PAF1, PAK4, PALS1, PANK1, PAPSS1, PAQR4, PARD3B, PARP12, PARP4, PARP8, PATJ, PATL1, PAWR, PBK, PBRM1, PCBP1, PCDHGC3, PCM1, PCMT1, PCYT2, PDCD4, PDCD6, PDE2A, PDIA4, PDIA6, PDXK, PDZK1IP1, PEA15, PEG10, PERP, PEX3, PEX5, PFKFB3, PGAM5, PGAP3, PHB1, PHB2, PHF1, PHGDH, PHIP, PHKA2, PHKG2, PHLDA1, PI4KA, PIAS2, PIAS3, PICALM, PIEZO1, PIGK, PIGT, PIGU, PIH1D1, PIK3AP1, PIK3C2A, PIK3R4, PIM1, PINK1, PIP4K2A, PIP5K1A, PITHD1, PJA2, PKM, PKP2, PLD1, PLEC, PLEKHA5, PLEKHB2, PLOD1, PLOD2, PLP2, PLPP3, PLS1, PLS3, PLXNA2, PLXNA3, PLXNB2, PMEPA1, PMF1, PNP, PNPLA2, POC5, POGZ, POLDIP3, POLE, POLR2A, POLR2C, POLR2D, POLR2H, POLR3A, PPDPF, PPIE, PPL, PPM1D, PPM1G, PPP1CA, PPP1CB, PPP1R12A, PPP1R13L, PPP1R3F, PPP2CB, PPP2R1A, PPP2R2A, PPP2R3A, PPP2R5C, PPP4C, PPP4R3B, PPP5C, PRC1, PRDX2, PRDX4, PRELID1, PRELID3B, PRIM1, PRKAA1, PRKCA, PRKCG, PRKCI, PRKDC, PRMT1, PRMT2IP, PRPF40A, PRPF6, PRPF8, PRPS2, PRRC2C, PSAP, PSEN1, PSG2, PSMA2, PSMA4, PSMA7, PSMB10, PSMB2, PSMB3, PSMB4, PSMC1, PSMC3, PSMC4, PSMD12, PSMD13, PSMD3, PSMD8, PSME1, PSME2, PSME3, PSMG2, PSPC1, PTBP3, PTGFRN, PTGR1, PTK2, PTK7, PTMA, PTOV1, PTP4A2, PTPA, PTPMT1, PTPN12, PTPN14, PTPN23, PTPN6, PTPRK, PWP1, PYGL, QNG1, QSER1, QSOX1, QTRT2, RAB11A, RAB11FIP1, RAB25, RAB35, RAB5A, RABGGTB, RACK1, RAD18, RAD21, RAD50, RAD51, RAE1, RAI14, RAN, RANBP2, RAPGEF6, RAPH1, RARRES1, RARS1, RASA1, RASSF3, RASSF6, RAVER1, RB1, RBBP7, RBFOX3, RBL2, RBM12, RBM12B, RBM19, RBM22, RBM4, RBM47, RBM7, RBMX, RBPMS, RELA, RFC5, RFT1, RHBDD2, RHOBTB1, RHOBTB3, RHOD, RHPN2, RIF1, RIOK1, RIT1, RNASEH2C, RNF103, RNF111, RNF145, RNF34, RNF4, RNF5, RNFT1, ROR1, RPL15, RPL17, RPL18, RPL19, RPL23, RPL23A, RPL24, RPL27, RPL28, RPL29, RPL3, RPL30, RPL31, RPL35, RPL36, RPL4, RPL41, RPL5, RPL6, RPL7, RPL8, RPLP0, RPLP2, RPN1, RPN2, RPP21, RPS11, RPS13, RPS15A, RPS16, RPS17, RPS18, RPS19, RPS19BP1, RPS21, RPS23, RPS26, RPS29, RPS3, RPS3A, RPS4X, RPS5, RPS6KA1, RPS6KB1, RPS7, RPSA, RRAGA, RRAGB, RRM1, RRN3, RSAD2, RSL1D1, RSU1, RTCB, RTKN, RTL6, RTL8C, RTN4, RTRAF, RUSF1, RUVBL1, RUVBL2, RYR2, S100A4, SAA2, SAAL1, SACK1D, SACK1H, SAE1, SAFB, SALL3, SAMD1, SAMD9, SAR1A, SAR1B, SARAF, SART1, SAV1, SBF2, SBK1, SBNO1, SCAI, SCAMP2, SCAND1, SCAP, SCP2, SCRIB, SDC4, SEC11C, SEC14L1, SEC23B, SEC61A1, SEC62, SEC63, SEL1L, SEL1L3, SELENOH, SELENON, SELENOS, SELL, SEMA6A, SEMA7A, SENP5, SERINC3, SERPINA1, SERPINA3, SERPINA5, SERPINA6, SERPINB1, SERPING1, SERPINH1, SESTD1, SF3B1, SF3B2, SF3B3, SF3B5, SF3B6, SFPQ, SFXN1, SFXN3, SH3BGRL3, SH3BP1, SH3GLB2, SHKBP1, SHPK, SIPA1L1, SKAP2, SKP1, SLC11A2, SLC12A2, SLC16A3, SLC24A5, SLC25A3, SLC25A5, SLC26A2, SLC2A10, SLC2A12, SLC34A2, SLC38A9, SLC4A1AP, SLC75A1, SLC7A11, SLC9A7, SLCO3A1, SLCO5A1, SLFN5, SLMAP, SLU7, SMAD3, SMAD9, SMARCE1, SMC1A, SMC2, SMC3, SMC4, SMC5, SMC6, SMCHD1, SMG1, SMG5, SMIM15, SMN1, SMS, SMU1, SNAP47, SND1, SNRNP200, SNRNP40, SNRNP70, SNRPC, SNRPD3, SNW1, SNX12, SNX14, SNX18, SNX3, SNX4, SNX6, SOAT1, SOD3, SOX9, SP140L, SPAG9, SPATA2L, SPC25, SPIN1, SPINT2, SPOP, SPPL3, SPTAN1, SPTBN1, SPTBN2, SPTLC2, SPTY2D1, SRC, SREBF1, SREBF2, SRP54, SRP9, SRRM1, SRSF1, SS18L1, SS18L2, SSBP1, SSH1, SSR1, SSR2, SSR4, ST14, ST3GAL1, STAG2, STARD7, STAT2, STAT3, STAT6, STAU1, STIL, STIP1, STK39, STK4, STMN1, STOM, STRN4, STT3A, STYX, SUCO, SUGP2, SUN1, SUN2, SUPT16H, SUPT4H1, SVIL, SWAP70, SYMPK, SYNE2, SYNRG, SYT11, SYTL3, SYVN1, TAF10, TAF11, TAGLN2, TAP2, TAPBP, TATDN1, TAX1BP3, TBC1D10A, TBC1D20, TBCB, TBCC, TBCD, TBK1, TCEAL9, TCF21, TCF7, TCN1, TCOF1, TCTN1, TENT4A, TENT4B, TFAP4, TFIP11, TFRC, TGFBI, TGIF1, TGS1, THAP2, TIA1, TIAL1, TIMM17A, TIMM17B, TIMMDC1, TIMP2, TIMP3, TIPARP, TJP1, TKT, TLCD3A, TLK2, TMBIM1, TMBIM6, TMC4, TMCO1, TMED2, TMED3, TMED9, TMEM132A, TMEM147, TMEM18, TMEM181, TMEM200C, TMEM209, TMEM213, TMEM25, TMEM59, TMEM63A, TMEM87B, TMF1, TMSB10, TMSB4X, TMTC3, TMX2, TMX3, TNFAIP1, TNFAIP2, TNFRSF10D, TNFRSF12A, TNIK, TNKS, TNPO1, TOB2, TONSL, TOP2A, TOP2B, TOP3B, TOPORS, TOR1AIP1, TOR1AIP2, TOX3, TP53, TPM4, TPR, TPX2, TRABD, TRAF7, TRAK1, TRAM1, TRAPPC1, TRAPPC2, TRAPPC2L, TRAPPC3, TRAPPC4, TRAPPC6A, TREML1, TREX1, TRHDE, TRIM11, TRIM16, TRIM2, TRIM24, TRIM25, TRIM26, TRIM27, TRIM28, TRIOBP, TRIP12, TRPC4AP, TRPV4, TRRAP, TSG101, TSR3, TTC27, TTI1, TTI2, TTL, TTLL12, TTLL4, TTLL5, TTR, TUBA1C, TUBB, TUBB3, TUBG1, TUT4, TWF1, TXLNA, TXNIP, TXNRD1, TYMS, TYSND1, UBA3, UBA5, UBASH3B, UBB, UBD, UBE2C, UBE2D1, UBE2E1, UBE2H, UBE2L6, UBE2M, UBE3A, UBE4B, UBL7, UBR4, UBR5, UBR7, UBXN6, UEVLD, UFD1, UFL1, UGGT2, UNC119B, UNC13D, UNC93B1, URB1, URB2, USP13, USP22, USP24, USP28, USP30, USP33, USP34, USP4, USP47, USP7, USP9Y, UTP18, UTP20, UTP4, UTRN, VAC14, VASH2, VASP, VDAC2, VILL, VIM, VPS13C, VPS26A, VPS35, VPS37B, VPS39, VPS41, VPS4B, VPS51, VRK1, WASHC1, WASHC5, WBP2, WDHD1, WDR1, WDR11, WDR36, WDR75, WDTC1, WIPF2, XAB2, XPO1, XPO5, XPO6, XRCC5, XRN1, XRN2, YBX1, YBX3, YEATS4, YKT6, YLPM1, YME1L1, YPEL5, YTHDC1, YWHAE, ZBTB11, ZBTB33, ZC3H14, ZC3H15, ZC3HAV1, ZFAND3, ZFAND5, ZFHX2, ZFP36, ZFP36L1, ZFR, ZFYVE16, ZFYVE21, ZKSCAN1, ZMYM1, ZMYM4, ZMYND11, ZNF12, ZNF202, ZNF254, ZNF444, ZNF526, ZNF593, ZNF598, ZNF675, ZNF724, ZNFX1, ZSWIM8
Column: mmc1.xlsx-Table_1-Gene
Caption: Supplementary File 1

Genes (133): ABCC2, ACOT1, ACTG1, ACTN1, ACTN4, ALB, ALDOC, ANK3, ANKRD11, ANP32A, AP3M1, ARFGEF1, ARHGEF5, ASAP2, BICD1, BTG2, BTRC, C1RL, CAB39, CBX1, CCT6B, CDH10, CDK12, CDK6, CELF2, CHCHD2, CLTCL1, COL12A1, COPG2, CREBBP, CRK, CSNK2A3, CTDSP1, CTNNB1, CYCS, DDX17, DDX3Y, DPYSL2, DUSP4, DUSP9, DYRK1B, DYRK4, EHD3, EIF1, EIF1AX, EIF3C, EIF4A2, EIF5AL1, FBLL1, GMPR, GNAZ, GPAT3, GRHL1, GSN, HBA1, HDAC2, HFE, HLA-A, HLA-B, HLA-C, HLA-DRB4, HLA-DRB5, HNRNPA1L2, HNRNPH2, HPR, IQGAP2, JUP, KAT2B, KBTBD7, KDM5D, KIF2C, KRT1, KRT10, KRT13, KRT17, KRT19, KRT7, KRT8, KRT80, LACC1, MAGED1, MAPK12, MOB1A, MTA3, MYO1A, MYO1D, MZT2A, NAPB, NCOR2, NPEPPS, ORM2, PCBP2, PDXDC1, PFKFB2, PHKA1, PIM3, PIP4K2B, PLEC, PLS3, PPP2CA, PPP4R3A, PRDX1, PRKCA, PRKCZ, PRMT8, PRPH, PSMD4, PTP4A1, RAB11B, RAB1B, RBAK, RNF157, RPL3L, RRAGA, SEC14L5, SEC61A2, SERPINA7, SPOPL, SPTLC3, SS18, THBS1, TMEM183A, TOP2B, TRAPPC2B, TRIM33, TUBB6, TUBG2, UBA2, UBE2L3, UGGT1, USP9X, YES1, YY1AP1
Column: mmc1.xlsx-Table_1-Mapped_Genes
Caption: Supplementary File 1

Genes (982): AAMP, AARS1, ABCB10, ABCC1, ABCE1, ABCG4, ABI3BP, ACAA2, ACACA, ACADL, ACADS, ACLY, ACO1, ACO2, ACOX1, ACTB, ACTG1, ACTL6A, ACTN1, ACTN4, ACVR1, ADAM10, ADAM15, ADAM28, ADAM8, ADAMTS5, ADCY7, ADGRF1, ADGRG1, ADGRG6, ADGRL2, ADNP2, ADPGK, ADRA1D, AFDN, AGRN, AHNAK, AHNAK2, AHSA1, AHSG, AIFM1, AIMP2, AJUBA, AKR1B1, ALCAM, ALDH1A2, ALDH3B1, ALDH7A1, ALDOA, ALPP, ALYREF, ANKRD13A, ANOS1, ANXA1, ANXA2, ANXA3, ANXA4, ANXA5, ANXA6, AP2M1, AP4E1, APEH, APLP2, APOB, APP, APRT, AQP10, AREG, ARF3, ARF4, ARF6, ARHGDIA, ARPC1A, ARPC1B, ARPC4, ARRDC1, ARRDC3, ASPH, ATAD1, ATIC, ATOX1, ATP11B, ATP13A2, ATP1A1, ATP1A3, ATP2A2, ATP2B1, ATP2C1, ATP6AP2, ATP6V0A1, ATP6V0A2, ATP6V0D1, ATP6V1B2, ATP9A, B2M, B4GALT1, B4GALT4, BABAM2, BACE2, BCAM, BFSP2, BID, BLVRB, BMPR2, BOD1L1, BPIFB1, BRCA1, C3, C5, C5orf15, CA12, CALCOCO1, CALD1, CALR, CALU, CANX, CAP1, CAPN2, CAPZA1, CAT, CATSPERB, CAV1, CAV2, CCDC126, CCDC134, CCDC6, CCDC71, CCKBR, CCN2, CCN6, CCPG1, CCT2, CCT3, CCT4, CCT5, CCT6A, CD2AP, CD44, CD46, CD55, CD58, CD74, CDC37, CDC42, CDC42BPB, CDH1, CDH2, CDH24, CDH3, CDH6, CDV3, CELSR1, CEMIP, CEMIP2, CEP43, CERT1, CFB, CHRNA3, CKLF, CLDN10, CLIC1, CLSPN, CLSTN1, CLSTN3, CLTA, CLTC, CLU, CNDP2, CNOT12, CNOT6L, COL12A1, COL18A1, COL1A1, COL1A2, COL22A1, COL6A3, COL7A1, COL8A2, COPB2, CORO1C, CPD, CPE, CPM, CPNE1, CPNE3, CPNE8, CRIP2, CRKL, CROCC, CSN3, CTNNA1, CTNND1, CTPS2, CTSC, CTSD, CTSS, CTTN, CUX1, CYB5R3, DAAM1, DAB2, DAG1, DBN1, DCD, DDR1, DECR1, DIP2B, DNAAF19, DNAJA3, DNAJB1, DNAJB11, DNAJC10, DNAJC5, DOCK11, DPP10, DPP9, DPYSL2, DRC7, DSC2, DSG2, DSP, DUSP3, DYNC1H1, DYNLL1, DYNLL2, DYSF, ECE1, EEF1A1, EEF1A2, EEF2, EFCAB14, EFEMP1, EFTUD2, EGFR, EGLN1, EHD1, EIF2S1, EIF3I, EIF3J, EIF4A1, EIF4G1, EIF5B, ELN, ENAH, ENO1, ENOPH1, ENPP5, ENY2, EPB41L2, EPCAM, EPHA2, EPHA3, EPHA8, EPN1, ERAP1, ERBB2, ERBB3, ERBIN, ERGIC1, ERLIN1, ERLIN2, ERRFI1, EZR, F11R, F3, FAM168B, FAM234A, FANCD2, FARP1, FASN, FAT1, FAT4, FAU, FGFR3, FGFR4, FIGNL1, FKBP15, FLNA, FLNB, FLOT2, FN1, FRAS1, FREM2, FRK, FSCN1, FTH1, FURIN, FXN, GAA, GABARAPL1, GABARAPL2, GABRP, GAL3ST4, GALNT1, GALNT5, GALNT7, GAPDH, GAS2, GATA6, GBF1, GCSH, GDI2, GGCT, GIGYF2, GINM1, GJA1, GJD4, GK5, GLA, GLB1, GLG1, GLUD1, GM2A, GMDS, GNAL, GNAS, GNB1, GNB2, GNL1, GOLIM4, GOLM1, GON4L, GPC1, GPC4, GPI, GPN1, GPNMB, GPR119, GPR137, GPR37, GPR88, GPRC5A, GRB10, GRB7, GSN, GSR, GSS, GSTP1, GTPBP1, GYG1, GZMM, H1-1, H1-2, H1-4, H1-5, H1-8, H2AC14, H2AC20, H2AC21, H2AC4, H2AJ, H2AZ1, H2AZ2, H2BC12, H2BC17, H2BC26, H3C1, H4C1, HADHA, HEBP1, HEXA, HGS, HHEX, HIP1R, HK1, HLA-A, HLA-B, HLA-C, HLA-DPA1, HLA-DPB1, HLA-DQB1, HLA-DRA, HLA-DRB1, HLA-F, HLA-G, HMCN2, HNRNPC, HNRNPR, HNRNPU, HOXA4, HS3ST1, HSD17B10, HSP90AA1, HSP90AB1, HSP90B1, HSPA13, HSPA1A, HSPA2, HSPA4, HSPA5, HSPA8, HSPD1, HSPG2, HSPH1, HUWE1, HYOU1, ICAM1, IFIT3, IFITM1, IFITM3, IGF2BP2, IGF2R, IGFBP3, IGFBP7, IGSF3, IL1RAP, IL27RA, IL6ST, IMMT, IMPA1, IMPDH2, INF2, INSR, IPO4, IQGAP1, IRGQ, IST1, ISYNA1, ITCH, ITGA1, ITGA2, ITGA3, ITGA6, ITGAV, ITGB1, ITGB4, ITGB8, ITIH6, ITM2B, ITPA, ITPKC, IVNS1ABP, JOSD1, JUP, KARS1, KCNJ16, KCNN4, KIAA0319L, KIDINS220, KIF20A, KIF5B, KIRREL1, KLF17, KLK6, KPNB1, KRT1, KRT14, KRT17, KRT18, KRT2, KRT8, KRT9, L1CAM, L3MBTL2, LAD1, LAMA3, LAMA4, LAMA5, LAMB1, LAMB2, LAMB3, LAMC1, LAMC2, LAMP2, LASP1, LCN2, LCP1, LDHA, LDHB, LDLR, LENG9, LEPROT, LGALS3, LGMN, LIF, LIG3, LIPH, LMAN1, LMNA, LNPEP, LPP, LRIG1, LRIG3, LRP1, LRP10, LRP12, LRP5, LRP6, LRP8, LRRFIP1, LRRN1, LSR, LTBP1, LTBR, LY75, MAGEL2, MALT1, MAN2A1, MAN2A2, MAN2B2, MANSC1, MAP1B, MAP1LC3B2, MAP2K1, MAP2K4, MAP3K14, MAP4K4, MARCKS, MAT2B, MATN2, MCCC2, MDH1, MED25, METAP1, MFF, MFGE8, MFSD1, MFSD11, MGAM2, MGAT5, MIA, MIB1, MICB, MIF, MLF1, MLF2, MMP15, MMUT, MOCS2, MPZL1, MRPL30, MRPL33, MRPL54, MRPL55, MTX1, MUC16, MVB12A, MVD, MVP, MYADM, MYDGF, MYH14, MYH9, MYL12B, MYL3, MYL6, MYO15B, MYO1C, MYO6, MYOF, MYRF, NADSYN1, NAP1L1, NAPA, NAXE, NBR1, NCEH1, NCKAP1, NCOA3, NCSTN, NDFIP1, NDST2, NECTIN1, NECTIN3, NECTIN4, NEDD4L, NEU1, NHERF1, NID1, NIPSNAP1, NNMT, NNT, NOP10, NOTCH1, NOTCH2, NOTCH3, NRAS, NRG1, NRP1, NSF, NT5E, NUCB1, NUDC, NUP210, OAZ3, OCLN, ODR4, OLFM4, OR2L5, ORM1, ORM2, OSBP, OSMR, P4HA1, P4HB, PACC1, PACSIN2, PAM, PARD3, PARP4, PBK, PBRM1, PCBD1, PCDH1, PCDH20, PCDHA4, PCDHGA9, PCDHGB4, PCDHGC3, PCM1, PCNX1, PCNX3, PCSK1N, PCSK9, PCYOX1, PDCD5, PDCD6, PDCD6IP, PDGFB, PDIA3, PDIA4, PDIA6, PDLIM7, PEBP1, PFDN2, PFKP, PFN1, PFN2, PGAM1, PGD, PGK1, PGM2, PGM2L1, PHACTR2, PHB1, PICALM, PIK3C2A, PIK3IP1, PIK3R4, PIP4P1, PJA1, PKM, PKP2, PKP3, PLAT, PLBD1, PLD3, PLEC, PLEK2, PLEKHA7, PLEKHB2, PLOD1, PLSCR3, PLXDC2, PLXNA1, PLXNB1, PLXNB2, PMEPA1, PODXL, POFUT1, POLR2M, PON2, PPM1B, PPP1R9B, PPP2CA, PPP2CB, PPP2R1A, PPP2R2A, PPP5C, PRDM2, PRDX1, PRDX2, PRDX4, PRKACA, PRKCSH, PRMT5, PRSS23, PRSS8, PRXL2A, PSAP, PSMA1, PSMA3, PSMA4, PSMB3, PSMB4, PSMB6, PSMB8, PSMC3, PSMD10, PSMD11, PSMD4, PSMD7, PTGFRN, PTK7, PTMA, PTPN23, PTPRB, PTPRF, PTPRK, PTPRS, PXN, PYGB, QSOX1, RAB11A, RAB11FIP1, RAB21, RAB22A, RAB25, RAB5C, RAB7A, RACK1, RAD21, RALGAPA2, RAN, RANBP1, RAP1A, RAP2B, RAPH1, RARRES1, RAVER1, RCN1, RCN2, RETREG2, RHBDF2, RHOF, RNF128, RNF13, ROBO1, ROR1, RORA, RPL10, RPL10A, RPL11, RPL12, RPL15, RPL17, RPL21, RPL22, RPL23, RPL28, RPL30, RPL31, RPL35, RPL35A, RPL36, RPL37A, RPL5, RPL6, RPLP0, RPN1, RPN2, RPS10, RPS11, RPS16, RPS17, RPS18, RPS2, RPS20, RPS21, RPS29, RPS3A, RPS5, RPS9, RRAGC, RUVBL1, RUVBL2, RYR2, S100A10, S100A11, S100A6, SAMD4B, SCAMP2, SCAMP3, SCARB2, SCP2, SCRIB, SDCBP, SDF4, SDK1, SECISBP2, SEL1L, SELENOI, SEMA3C, SEMA4B, SEMA7A, SERINC3, SERPINA3, SERPINA5, SERPINB1, SERPINB2, SETD1B, SEZ6L2, SFN, SGTA, SH3BGRL3, SHANK2, SHC1, SIPA1L3, SIRPA, SKIC8, SLC10A3, SLC12A2, SLC12A7, SLC1A5, SLC20A2, SLC25A24, SLC27A1, SLC2A1, SLC34A2, SLC3A2, SLC7A11, SLC9A1, SMAGP, SMPDL3B, SND1, SNRPD2, SNX3, SNX5, SOD2, SORL1, SORT1, SPAG4, SPAG9, SPATA2L, SPATA31E1, SPOCK2, SPP1, SPPL2A, SPRY2, SPRY4, SPTAN1, SPTBN1, SPTBN2, SQLE, SRGAP1, SRGAP2, SSBP1, SSR4, ST13, ST14, ST3GAL1, STAM2, STARD3, STC1, STEAP3, STIP1, STK39, STMN1, STOML2, STUB1, STX16, STX6, STX7, SUCLG2, SUGP1, SULF2, SUSD2, SVIL, SYNGR2, TAAR5, TACC1, TACSTD2, TANC1, TARS1, TARS3, TAX1BP1, TBC1D3F, TCF20, TCN1, TCN2, TCOF1, TCP1, TCTN2, TEP1, TFDP1, TFG, TFRC, TGFB1, TGFB2, TGFBI, TGM2, THBS1, THOP1, TIMM50, TIMP3, TJP1, TJP2, TKFC, TKT, TLN1, TM4SF1, TMC5, TMEM132A, TMEM14C, TMEM185A, TMEM245, TMEM51, TMEM59, TMF1, TMPO, TMSB10, TMSB4X, TMX2, TMX3, TNFRSF10B, TNFRSF21, TNFSF10, TNIP1, TNPO1, TPBG, TPD52L2, TPI1, TPP2, TRAF2, TRHDE, TSN, TSNAX, TSPAN10, TSPAN13, TSPAN3, TSPAN31, TTC1, TTR, TTYH3, TUBA1B, TWF1, TWF2, TXNDC16, TXNRD1, TYMP, UBASH3B, UBB, UBE2L3, UBE2N, UFC1, UGCG, UGDH, UGGT1, UGT1A6, UQCRC2, UROD, USP6NL, USP8, VAC14, VANGL1, VAPB, VASN, VASP, VAT1, VCL, VCP, VDAC1, VDAC2, VIM, VPS13B, VPS13C, VPS26C, VPS37A, VSIR, VWA1, WDR26, WNK4, WNT7B, WWP1, WWP2, XPR1, YARS1, YBX1, YWHAB, YWHAE, YWHAG, YWHAQ, YWHAZ, ZC2HC1A, ZC3H4, ZC3HAV1, ZDHHC13, ZDHHC5, ZDHHC8, ZFP64, ZNF207, ZNF677
Column: mmc1.xlsx-Table_2-Gene
Caption: Supplementary File 1

Genes (60): ACACB, ACTG1, ACTN2, ACTN4, ADGRL3, ALB, ALPG, CBS, CLTCL1, CNOT6, CPE, CTNNA2, ENO3, ERLIN1, ERLIN2, FGFR3, FGFR4, GDI1, GNAL, GNAS, GNB1, GNB2, H2BC9, HBA1, HLA-A, HLA-B, HLA-C, HLA-DRB3, HSP90AA1, HSP90AB1, HSPA1B, HSPA2, KRT1, KRT10, KRT17, KRT19, KRT7, KRT8, LDHAL6A, MAP1LC3B, MYL12A, NAPB, NME2, PCDHGB5, PGAM4, PPM1A, PPP2CA, PPP2CB, PRKACB, PTPRD, RAB11B, RAB5A, RAB5B, RAP1B, SYNCRIP, TFDP2, THBS1, TMSB4Y, VAPA, VDAC1
Column: mmc1.xlsx-Table_2-Mapped_Genes
Caption: Supplementary File 1

Paper: PMC10580047 (part 4 of 6)
